Paper: PMC7677501
Gene lists read by software from the paper's tables and supplementary files (Rummagene). Names were converted to human gene symbols, whatever the organism studied; row order is not kept.

Column: fmolb-07-00212.nxml--Gene_markers
Caption: genes of gene expression profiles (GEPs), apoptosis, and autophagy of TCGA-LIHC dataset via GEPIA (**Table 2**)  Correlations between OTUB1 and the key gene markers of GEP, apoptosis, and autophagy in GEPIACXCR6TIGITCD27PDCD1LG2 (PD-L2)CD274 (PD-l1)CD8ALAG3NKG7CCL5CMKLR1PSMB10CXCL9IDO1HLA-DQA1HLA-DRB1HLA-ECD276STAT1BCL2BAXCASP3CASP6CASP9TNFNFKB1HMGB1PARP1TP53DRAMSQSTM1 (P62)BECN1 (Beclin1)MAP1LC3A (LC3A)MAP1LC3B (LC3B)ATG5ATG12
Genes (29): STAT1, ATG5, CCL5, IDO1, LAG3, CD8A, DRAM1, TP53, HLA-E, TNF, HLA-DQA1, PARP1, CMKLR1, BCL2, PSMB10, CASP6, HLA-DRB1, CXCR6, CXCL9, BAX, NFKB1, TIGIT, ATG12, CASP3, CD27, CD276, CASP9, HMGB1, NKG7
